Gene lists read by software from the paper's tables and supplementary files (Rummagene). Names were converted to human gene symbols, whatever the organism studied; row order is not kept.

Genes (15): CBR3, CHTF8, DMAC1, DTYMK, EMG1, H2AX, MAN2B2, MMAB, PGLS, PIGT, RPS21, SELENOH, TAGLN, TMEM219, TPM1
Column: supp_053637.115_SuppMaterial.docx-5-GeneID
Caption: Supplemental Material

Genes (14): CBR3, CHTF8, DMAC1, DTYMK, H2AX, MAN2B2, MMAB, PGLS, PIGT, RPS21, SELENOH, TAGLN, TMEM219, TPM1
Column: supp_053637.115_SuppMaterial.docx-5-Gene_Symbol
Caption: Supplemental Material

Paper: PMC4647466
